Paper: PMC2651682
Gene lists read by software from the paper's tables and supplementary files (Rummagene). Names were converted to human gene symbols, whatever the organism studied; row order is not kept.

Column: v1.xml-Table_II-Gene_symbol
Genes (25): SELL CLEC2B MASP2 ITLN1 CLEC10A KLRK1 CLEC2D KLRF1 LMAN2L LGALS3 LGALS4 LGALS8 KLRC1 LMAN1 LGALS7 SNX20 LGALS3BP CLEC4D LMAN2 LGALS1 CLEC7A SELPLG LGALS9 COLEC12 CLEC4A

Column: v1.xml-Table_III-Gene_symbol
Genes (26): CLEC10A LGALS8 SELPLG LGALS3BP KLRF1 LMAN1 LGALS1 LGALS9 LMAN2 KLRK1 MASP2 CLEC7A PLEC ITLN1 CLEC4A KLRC1 LMAN2L LGALS4 CLEC2B LGALS7 SNX20 CLEC2D LGALS3 CLEC12A SELL COLEC12
